Paper: PMC7579980
Gene lists read by software from the paper's tables and supplementary files (Rummagene). Names were converted to human gene symbols, whatever the organism studied; row order is not kept.

Column: 12875_2020_Article_1283.nxml--Decile
Caption: The frequency of patients with MM increased as the number of deciles increased. Table **3**  Diagnostic accuracy of the MM-BM DDx model by deciles. This table showed sensitivity, specificity, and positive likelihood ratio at each decile of model-predicted odds of multiple myeloma from clinical laboratory valuesD1D2D3D4D5D6D7D8D9D10Total
Genes (6): ACKR2, MAB21L3, CENPX, UBA7, DIO2, DIO3
